Paper: PMC4987284 (part 1 of 3)
Gene lists read by software from the paper's tables and supplementary files (Rummagene). Names were converted to human gene symbols, whatever the organism studied; row order is not kept.

Column: mmc2.xlsx-Sheet1-Gene_L
Caption: improvements in our bioinformatics algorithm allowed us to update the list of genomic rearrangements (**Table S1**)  Table S1. Genomic Rearrangements
Genes (1873): CLEC2B, NECAB1, WASHC5, ZNF599, WDR75, AR, ELP4, TENM4, MARCHF4, MECOM, APP, CDH3, RTN4, RB1, SLC22A25, INPP4B, CRIM1, PLCH1, RAB3GAP2, SMARCA2, CLASRP, POLDIP2, FMNL2, PRAC2, BARX2, L3MBTL4, PDIA4, MED1, PIGN, IVD, OR10J1, CRYGS, TBC1D2B, N4BP2L2, PUM2, ADAMTS17, BTNL9, TMEM132C, PKNOX1, TMEM132E, WHR1, VPS16, SLC47A1, MTARC1, SHANK1, BCKDHB, MRTFA, GPC6, MYO16, AKAP8L, PREX2, EPHB1, HHIP, INAVA, RRAGB, ARHGAP32, XPR1, CAND1, LPCAT3, CEP72, VRK2, DISC1, SCN1A, ADRA1A, LRRTM4, DNAAF5, PTPRM, GSAP, DOT1L, RHNO1, ADK, TP53, EGFLAM, IL22RA1, ULK4, CDYL, ATP8A2, KPNA4, DAND5, TCAIM, IGF2BP1, MEX3A, SLC4A4, SYNCRIP, LAMA5, PAK1, RPS6KA2, ZMYM2, USP25, ANKRD36C, CAT, PRDM15, CTDSPL2, PDE4D, VAPA, ANKRD31, QRICH1, NKAIN2, INSC, FGD6, CCR3, SEMA3D, STPG2, FARS2, CLTC, RALGAPA1, QRFPR, FANCC, ZRANB3, NAALADL2, PPFIA2, RERE, GPD2, BRAP, ZRANB1, APC, KIF27, CAPZB, LSR, ANGPT1, LRRK1, EYA1, MTMR6, FAAH2, ELMO1, ART4, MDGA2, NOD1, PAG1, GPR158, DPP10, PCK1, ATRX, ANK3, PIK3R5, UTRN, ATAD2, SPSB1, RASA3, DPYD, DYNC1I1, PPP1CB, FDXR, RAF1, SOX5, LNPK, RAD51B, CACNA1C, SORCS2, FIRRM, TENM2, NINL, RPS6KB1, OLFM3, DOP1B, DCC, NXPH1, TTC39B, GIT2, SLC28A1, SLC14A2, SEH1L, ZNF717, EPS15, CAMKMT, ZNF341, COG5, MUC4, CLDN14, MSH3, TELO2, DTNBP1, CCSER1, CDON, NFE2, GRAMD1C, BAG4, BICD1, PACS2, ZBED4, SHANK3, CNTNAP5, RGS7, BPIFA2, CEP126, ERBB4, NBEAL1, MS4A4A, ANKRD55, CHST8, PKHD1, AP3S1, SRPK2, ANO6, BICC1, TBCK, TPH2, CNTN4, ESYT3, PFKL, SQSTM1, HECW1, ABCC9, JARID2, MAMLD1, CTIF, TMEM182, RASL10B, NFIX, INTS6, TRPM6, POU2F1, TSPAN8, NSMAF, ANXA13, SCAPER, CIITA, NDST3, CCDC40, TMEM165, PLXNA3, BCCIP, ACOX3, PCDH15, SLC2A12, SMCO2, SEPTIN9, NTRK3, SCG5, FHL1, FBXL20, FBXW7, FAM114A1, RBM4, PLCB4, SATB2, PMM2, VPS37A, ARID5B, SLC6A20, PLXDC1, MAPT, TCP10L, MAN1A1, AFF1, KCMF1, AP1G1, TBX19, WAPL, F11R, KLB, MRPL47, SMAP1, GK, TMEM67, CCDC60, DEPTOR, LPP, CHADL, KCTD7, HMBOX1, CCDC125, HCN3, NLRP9, KIR2DS2, CLPTM1L, GAB2, PPP1R12B, CARD11, EIF4G3, PPP2R2B, ANKUB1, CFAP77, ZNF521, LPAR6, TANC1, CACNA1D, TTLL4, RIMS1, IQSEC3, ADAMTS16, CHTOP, UQCC2, LRP2, COL25A1, ITPR3, DIP2A, SEZ6L2, SMYD3, KLHL22, EXOC7, CCDC73, STK33, VMP1, MTIF2, C2orf69, ITIH5, MCC, ZAR1L, SYCP1, TMEM14A, TCF4, KLHL29, AKAP7, SPOP, AFG2A, PLEKHF1, STAT4, TVP23A, SGMS1, OLA1, CDH18, PAM, ANKRD13B, SON, MNAT1, KANK3, GALNT14, ANKRD52, TOR1AIP1, GOLM2, IL2RB, OPN3, NBDY, MAN2A1, PNPLA8, CDS1, EIF3E, ACSBG1, PPIP5K2, EPS8, INTS8, UBAP2L, TSLP, MOV10, ACSM4, ANKRD36, TRPM1, TLE1, ASAP1, MBNL2, ANKRD18A, FAM53A, PTPRT, POR, CFAP61, SPIRE1, FBXL17, ZNF418, MEP1A, SRPX2, GBX1, CSTF3, LRP1B, PODXL2, TRPM3, GRIK4, CAPRIN1, C8orf34, RAPGEF5, MYO5A, NWD2, USO1, TC2N, SPAG9, HDX, VDAC3, ADGRL3, HMGCLL1, CCDC85A, OPA1, TIAM2, IL23R, GLG1, GALNT18, KIFC3, NCOA1, CD2AP, GRM8, KDM3B, NCOA7, VEPH1, JAK1, TFPI, PFDN4, SLMAP, SPIDR, ZNF135, LRRC1, CALCOCO2, HSD17B12, AIM2, FBP2, CYRIB, DCLK3, ARHGEF10, CFAP410, EXOC6, SESN3, SEMA5A, VAV3, TTLL6, FIP1L1, LIPC, COX7B2, CLASP1, ARFGEF3, SGCB, SLCO4A1, CCT3, MXD1, CDC42BPG, ADGRG3, SERGEF, CRTC1, NRG3, TRAPPC9, C11orf65, ATP6V1A, DYM, BCL2L13, KDM6A, OGFRL1, LSAMP, COL9A1, CCND3, PIGP, ADARB2, TNR, HBS1L, CFAP210, BCR, RHOA, MID1, SNTG2, IMMP2L, NUP153, RPL7, FAM222B, NASP, ABCC1, PTEN, CACNA1E, ANO3, THADA, EIF4H, NCAPD2, MTCL1, ADARB1, TIPARP, SZT2, BRMS1, SKAP2, TERF1, D2HGDH, CLVS1, TERF2IP, SLC23A2, PHGR1, CBR4, SGK1, BAGE3, PLD1, CPED1, PIAS2, DEFB126, SLC26A7, CABLES2, PXYLP1, NOTCH3, RIMS3, FGD3, STX12, TOR1AIP2, CNNM2, ACTN1, PROCR, EXOC6B, NBPF20, COMMD1, OPTN, KIRREL1, SEMA3F, NAV1, SH3GL2, SLC38A10, COL16A1, CALN1, UBE4B, OXR1, TOM1L1, TMCC1, RAB3GAP1, ACAN, APCDD1L, PKIG, APPBP2, LRRC9, SLIT2, SPATA16, EPB41, CADM2, WDPCP, HBG2, ASIC4, WDR7, PCDHGA12, PDGFD, CACNB1, CAPZA2, VTI1A, LAX1, TBC1D32, AHCTF1, AMPH, RGPD8, ANO1, RUNX1, CFTR, GIN1, KCND2, NRP1, LARP1, WWTR1, CCDC57, CDH23, ARL15, GRHL2, ZNF91, ADIPOR2, NOTCH2, AP2B1, BCAR3, PPP1R14C, TSGA10, PCDH11X, CLDN10, SYT1, PEX5L, LIMS1, MUC19, GRIA1, MYO1B, ENPP6, ORC1, SNX14, NT5DC1, C2CD3, HDAC9, ANTXR1, YWHAE, RSF1, TXLNG, TG, DIP2C, SPANXN4, XPO4, SH2D4B, DOCK2, GIGYF2, MYO6, BCLAF1, PLCL1, TMEM123, CLIC5, PRKG1, IFT38, PI4KA, BRD2, AUTS2, STIL, GRIA2, ETV6, TBC1D1, ASAP2, PCMT1, CENPP, ZC2HC1A, RIPOR2, DAB1, PTPRC, NUBP1, TMEM117, LAMA1, MTCL3, PSMG4, SERTAD2, FAT3, LTBP1, RFWD3, HSD17B6, SCD5, ALKBH5, RAB3IP, KIAA1217, VWA3B, DOCK9, MINK1, MEGF11, PNPT1, LHFPL3, TSBP1, CENPF, COL19A1, DNAH8, EML6, RNF220, JAKMIP1, PRR3, BLTP3A, CADM4, USP20, SCRN2, TDRD12, VPS13B, BACH2, GNA13, RNF24, IKZF3, MACC1, RAP1A, PDZRN3, ARHGAP18, CHMP4B, TECTA, FHIT, TMEM232, MAPK10, SLC1A3, EPB41L2, OSBPL6, MCHR2, DNAJC10, ADD2, ZFP36L2, MICOS10, DNMT3A, SYT14, MED13, FAM90A1, PIK3R1, ERCC6, BPTF, PLEKHA7, GTF3C3, UBE2R2, CROCC, DOCK8, ZNF445, PPP2R5A, ACTR10, MYOF, FAM53B, DCTN2, PLEKHH2, SPAG16, MAPK14, TANGO6, RASSF6, STAG2, KXD1, TMEM126A, MAST1, PPIL1, NFIB, CPNE4, B3GLCT, C9, BFSP2, CDO1, TMA16, ERBIN, HBP1, CPNE3, NKAIN3, ARFGAP3, PHACTR2, CUBN, ADGRA2, TAOK3, TRIQK, ALMS1, SLC39A11, SSH2, TREML4, TDRD5, KRTAP13-2, NEUROD2, TET1, SUGCT, SLC60A1, PER3, PBRM1, B4GALNT2, RBM47, TCF7L1, ZMIZ1, UST, NLRP5, SLC6A4, FBXW11, FXR1, CNTN1, HFM1, SSUH2, CCND2, GNAL, BRD10, MAT1A, KMT2E, HJURP, KDM4C, EZH2, EFCAB5, STARD9, MPHOSPH9, CA10, RNF43, MAP3K21, TRHDE, ZNRF2, MRGBP, FILIP1L, MRAP, ANXA2, MAGI1, LMNA, CACNA1A, RHPN2, CKAP5, LETM2, CCND1, VPS53, AGXT2, FBLN7, CCDC141, RBMS3, ERC2, PPP2R5C, DMXL1, TGS1, SLC27A6, TTLL7, ANGEL2, NDRG4, FOXP1, SLC5A10, PDE8B, IL13RA1, KPNA1, GLIPR1L2, RPS6KA5, CCDC102B, SMURF2, PLXNA2, ARID1B, TMBIM4, CCDC171, EPB41L4B, KCNH6, TRAPPC13, MRGPRF, PLD5, RGS21, KCNK2, HS3ST4, PDE4DIP, SPATA6L, GADL1, GGTA1, STAB2, DRC12, ZBTB35, ZC3H13, RNF130, NUP188, NME1-NME2, GAS2, NCF2, PTGS2, SERPINI2, ITGA9, ERLIN2, IFI16, UBR5, KYNU, SRP19, PRKN, CRACR2A, RAB28, ESRRG, SPIN1, BAZ1B, DNAH6, OSCP1, ELAVL2, ARID4B, PUM1, SLC6A3, BRIP1, BEST3, UBE2E2, SNTG1, ANKRD11, PALD1, YTHDC2, KCNIP4, SYNE2, NSMCE2, ADAM2, NTN4, ANKS3, USP45, RAB11FIP4, OCLN, CHD9, SORCS3, ADAMTS7, OR9Q1, PBLD, FBXL5, RALGAPA2, DOK5, PTPN13, MTMR9, DECR1, UGDH, GRID1, BCL2, ATXN1, MYO9A, INTS4, BNC2, PTPRN2, ERBB3, CACNG4, LRRC69, TPCN2, EPHA3, PLA2R1, CDKL5, NOA1, SNX29, RBBP8NL, ABHD2, RALGPS1, SIRT1, FAM20C, LTN1, SETD5, MTMR14, NOS1, KCNH1, PDLIM5, SLC25A32, ATG2B, UBAC2, GMDS, PGAP3, ZBTB20, ETV7, DENND4B, PPIL2, GSKIP, SHLD2, ZNF534, ACOX1, RCOR1, TMEM50B, GLDC, ZFAND3, PRRG2, TAFA2, ACSS1, PPP3R1, ARMH1, GPC4, NDUFAF2, BST1, THRB, NLK, CTNNA2, ZFYVE28, ANAPC1, POU1F1, NKX3-2, CLCN3, SSBP2, QTRT2, TLK2, PAMR1, CNTLN, GSK3B, REV3L, ELP6, SPAST, TENT4A, SYNE3, SQLE, AKR1C4, SMIM24, ROCK2, B4GALT1, ADAM22, UBE2E3, LAP3, TET2, RAB21, GPAT4, MED26, MLLT10, TMED7, GABRG3, KRABD1, ADAMTS2, HS6ST1, RUBCNL, SPMAP2, RHBDL2, CHODL, ZNF277, ST18, TEX14, GCC2, GCNT2, ECRG4, CHKA, HELZ, NR4A3, PRKDC, AKT3, PPARGC1B, GALNTL6, MFSD1, RNF121, PTPRD, ANAPC10, CCNE2, PCGF3, MED13L, SETBP1, NFYC, RPAP3, KDM5B, NOM1, AKR1E2, DYNC2H1, XPNPEP3, NPAS3, TTC21A, HMGA2, ATXN2, MICU1, PTPRA, HEY1, FRZB, LRRC40, HEATR6, LATS2, NRG1, ITFG1, SLC20A2, PDE7A, HADHB, NPEPPS, C1orf21, RBMS2, RALY, CLSTN2, MAML3, CDH9, ENTPD1, KANSL3, ATXN7L2, TSPAN2, KCNQ5, PRKCB, SGCZ, CDK17, UHRF2, ATXN7, HHAT, CDC6, KIF15, IL17RD, MAST4, KRTAP10-2, COL14A1, FANCD2, MYO7A, LRGUK, CD86, MMP16, PLPP5, TOM1L2, AHRR, UBE2K, RFTN2, STX8, PGM2L1, BBS5, SLC10A7, ANKRD30B, SERPINI1, TNFRSF25, MS4A12, LRPPRC, SCHIP1, SNRPD3, KIFAP3, FKBP5, RPTOR, CCDC85C, ZDHHC14, NEK11, DNAJB4, ZNF516, PPP3CA, CHD2, FAM124B, B3GALT5, TACC1, CEP192, UBE2G2, PCNX2, TGFBR3, AKAP19, LRRC14B, FAM178B, TYK2, PKHD1L1, CAPZA1, RBL2, PCCA, ADAR, LIPG, SESTD1, ZPLD1, NBN, DRC11, PCSK9, SLIT3, TRIM51G, NPDC1, PURB, CPNE8, FGGY, GPM6A, NELL1, SNX24, BPNT1, LRMDA, PSD3, CLDN11, IQGAP2, SDCCAG8, ERO1B, DDX10, SYNRG, KCNIP1, MACROD2, COLEC12, SEMA3A, LAPTM4B, SAMD11, TMEM63C, TMPRSS3, NCMAP, COL4A5, ZNF652, TBCE, CEP128, LYN, RAPGEF4, SS18L1, ANO10, MSL2, CCDC13, OSBPL1A, CDK12, DEPDC5, GRIK1, TIAM1, TEX10, GRIP1, SLC12A7, RBM14, SLC13A3, CTRC, ABCA5, SLC9B2, FLNB, SH3RF3, NSD1, ARHGDIB, SGSM1, XKR4, COBL, BTBD9, SHQ1, MAML2, PC, ST3GAL3, EIF3H, MORC3, AMBRA1, PDZRN4, MAP3K1, RACK1, HARS1, LARP1B, PTPRK, TEX11, CES5A, PRDM5, CORO2B, COL4A1, CENPN, AFAP1, TCN1, COPS6, TSPEAR, ENTHD1, R3HDM2, GPR39, DMD, SHROOM4, KICS2, RSRC1, COMMD10, NUDT12, DNAJC1, PDGFC, ATP6V1H, ARHGAP35, STAT3, CCDC6, ESR1, PSME3IP1, CYP24A1, SLC30A8, SCN10A, CCDC112, SAMD4A, ALOXE3, DGLUCY, TCF7L2, CDKAL1, TAFA1, QKI, THOC1, ARHGAP25, HYDIN, FAM168A, EMCN, RFX3, TRABD2A, LARP4B, MYO10, EPGN, LELP1, SUSD4, FXR2, TM9SF4, IPO11, ZCCHC7, ABLIM2, RSPO2, ZFP36L1, DHX32, H2AC6, HIRA, MCF2, ABLIM1, SREBF2, KPNA5, ATF7IP, IL36R, RUFY3, ZNF460, PRRC2B, ASXL2, SREBF1, KAT6A, AGBL1, PLEKHG2, TMPRSS2, OAT, NAA15, ITGAE, EFCAB8, MBTPS1, DGKD, ATG4D, MACF1, EVC2, EEFSEC, LMNB1, AP5Z1, PTK2, INPP5D, EYS, ADAM12, OVOL1, SRGAP3, PSTPIP1, SLC31A1, OMA1, DHX35, GIPC2, MBOAT2, ASIC2, EPHA6, INTS7, MYO1D, TOP3B, OSBPL10, ZNF346, PCDH7, COX14, LCORL, CACNA1G, NFIA, RAPH1, GUCY1A2, DISP2, TRIM3, MTX2, CSMD3, NAV3, RFTN1, TMTC1, SMURF1, PDE6A, NEGR1, ZNF407, SRRM3, ATP8B2, ASCC1, AGBL4, HDAC2, ARHGAP12, TPD52L2, ADGB, FRMD3, KLHL26, UBE2J1, DLAT, SOS2, KRIT1, ADHFE1, NMNAT2, LRCH3, ATG4C, NOX3, CDK6, GLIS1, NCAM2, MSRA, USP32, VAT1L, BTRC, SVIL, FAM3B, DPP6, OPHN1, CADPS, ERAP1, TOGARAM2, ABCC4, FAM135B, CNTNAP2, MLIP, ENTREP2, ARHGEF11, MDN1, HOXB9, PLXNB2, SNX8, BRAF, SLC22A11, TAF6, MCTP1, CNTD1, CPXM2, GALNT7, PACS1, SMAP2, PSEN1, YWHAQ, TRIM41, DST, SMPDL3B, KCNMB4, DYNC2LI1, SORBS2, MARK1, TOP6BL, ANO2, TTC29, METTL15, DDHD1, TMEM150C, NEBL, PPP2CA, USH2A, RAB11FIP1, TRAPPC11, ZNF648, ADCK5, ARFIP1, PKIB, PLEKHG4B, RNF10, ZHX2, EDARADD, LGSN, PAQR5, GALNT2, MCPH1, BRCA2, NFATC3, SRGAP1, SUMF1, TENT5A, ADGRV1, DKK2, EPB41L4A, IL1RAPL1, AMPD3, ZNF831, NTRK2, RUVBL2, PAX5, TESK2, MFGE8, NCALD, ELP2, BCAS1, ABCE1, TRPC3, VPS45, FAN1, GSG1L, ZDHHC11, WWC3, RYK, GLTP, DNAJA3, LGR5, FHIP1A, PPIE, PPP2R2C, LDLRAD3, LRBA, GRIK2, RXRG, SCAMP1, ERICH1, SHISA9, TTN, EXT1, PRPSAP1, UIMC1, RBBP5, DTNB, CP, GNAO1, NLRC4, WDR70, GMCL2, MAP6, SNX31, PARVB, NTNG1, RRM2, RNF141, CTNNA3, OPCML, CYP4F22, RTN4RL1, CPZ, ATF6, MAGI2, LIG3, MAPKAP1, SYNPR, SHISA3, CAPN7, CNIH3, NALCN, CRACD, FAM78B, SGCG, ASTN2, DAPK1, FGF12, ACE, OAZ3, XYLT2, GSDMC, SPTBN2, NPL, AATF, ERCC6L2, EPHA5, ZBBX, ZNF704, ABTB3, USP7, PRR16, RP1L1, RCAN2, SIAH1, ERICH6B, MKLN1, HDGF, ZSWIM2, TSC1, SYT6, ROBO1, SLC9A3, SKAP1, ST6GALNAC3, PPFIBP1, SHANK2, ZNF544, BTNL8, RAPGEF1, LPIN1, SND1, DTD1, NLGN1, RABGAP1, ELF2, WDR76, STX17, HORMAD2, NDUFAF3, TERF2, SOBP, GPATCH2, FGF1, PGLYRP3, ADCY8, FNDC3B, RIN3, ECHDC1, KAZN, AGMO, GABRB3, DOCK1, UNC119, PTPRB, GRIK3, FKBP1A, SRRM4, BCAS4, PPIG, DSCAM, VAMP2, HECW2, SETD1A, CYP39A1, LMBRD1, RYR2, FAM135A, TPPP, NFKBIZ, CHST9, FUBP1, GTF2H1, ATP6V1C1, TPRG1, DTL, PLXDC2, ANKRD42, URI1, STRADB, PPP4R4, SMTNL1, FBRSL1, CNKSR2, MARCHF1, CBFA2T2, BAHCC1, KALRN, RABGAP1L, SCTR, XTBD1, RBM6, SPRED1, SDK1, CACNB4, HPF1, NXPE4, SLC12A8, ITGB1, PBX1, NREP, C1QTNF3, IFNAR1, PTPN1, PIPOX, AZU1, KCNN2, RHBDF2, CAST, MRC2, GNG7, PPME1, DHX40, RNF14, ADAM18, GLI3, SPDEF, NUP210L, NPR3, NRAP, CAMK1D, KLHL23, GFRAL, UNC45B, SUN5, KLHL13, WDFY4, TCHP, QRSL1, CDH4, UNC5D, ZNF140, GNGT1, NUP93, STK3, ATRNL1, FOXK1, WRAP53, TP53BP2, RAB1A, RPAP2, SCFD1, TXNRD1, NIPBL, FAF1, UBQLN1, INSR, SLC2A13, FKTN, CADPS2, ORC4, STAG1, ABHD6, PUS7, SYT13, SPATS2, CXADR, PDCD6, PARPBP, MICAL2, SUSD1, AGAP1, TMEM168, BACH1, CCDC77, DNAI3, GNA14, FRMD8, ANKRD2, MYPN, UNC80, C6orf62, ESF1, TNS3, CDK13, CYP7B1, DIAPH2, ZNF90, CYYR1, CLUL1, STXBP4, OSBP, NRXN3, CEP350, SLC19A1, RNF146, SYT12, HOOK3, ANKS1A, BBX, CDH12, GRB7, MPP7, PDE4A, JMJD1C, NSL1, IL1RAPL2, APIP, TMOD2, TPX2, CCDC148, SHPRH, MUC16, ARMC5, BRMS1L, TPD52, TCF12, SELENOF, ERC1, MSTO1, EPHB4, UBE3A, INF2, CTBP2, FLOT1, FHAD1, CHD7, KCNMB2, CCDC7, LONP2, CCDC178, PSPC1, HAVCR2, KRTAP9-2, KIF6, AP1G2, CHM, FRY, F8, KIAA0825, ZNF148, RNF170, RPRD2, TBL1XR1, EYA2, GABRB1, SLC7A1, RARS2, RNF157, HPSE2, ANKS1B, RAPGEF2, BMP8A, SELL, NEDD9, MDH2, ATCAY, CHCHD3, NOTCH1, HOXB7, RIT2, RIOK1, ZYG11A, MGAT5, HS2ST1, ARHGAP22, OR6N2, CCDC152, WIF1, WASL, TLE4, RNF4, PSG1, FER1L6, NUDT2, PTHLH, ADAMTS12, EIF2AK4, GRID2, GALNT10, MTUS2, TTLL5, CDC42BPA, ALS2, EIPR1, MYH15, TMEM167A, PCDH9, NUDT1, CNTN6, TPK1, CMSS1, NTAN1, GOLGA7, NSUN7, DEFB121, LIFR, RAB31, IQCM, SAR1A, MRPL13, PEX11B, HDAC4, TASP1, KIR2DS1, LRRC37A3, ALG10, CAPN1, EPC2, POLG2, KCNAB2, RAB7A, ACVR2A, CHRNB2, ZFR, SEZ6L, EFNA5, ZNF677, FRYL, ACBD3, KLK14, POLR1E, ANKRD40, RIPK2, ELF3, HIVEP3, HEATR4, NCK2, SCOC, SLC25A36, DCSTAMP, SLC37A1, STMN1, ZNF37A, GUCA1A, WDR72, RHOJ, SFMBT2, SPI1, GFM1, NCOA3, IGF1R, MRE11, ACAP2, GRB10, TNFSF18, MDH1, DRC3, DDR2, TYRO3, LARP4, ITGB3BP, KHDRBS2, DRC1, TTLL9, HNRNPR, CDH26, PDE4B, PTPN21, SUV39H2, IQGAP1, NALF1, DLGAP1, LGR6, BCAS3, NOL4, ACBD6, TRPS1, TNRC6A, THSD4, SFRP1, RAD21, FAM107B, CNST, DDX19B, SAMSN1, DLG2, TRPC6, DSC1, NR3C2, STOML3, PPP1R9A, EXOC4, EYA4, CDH10, MKKS, FRAS1, NKD2, SGCA, PARD3B, SV2C, PATJ, SHB, RGL1, CAMK4, WSB2, KIT, REV1, CLNS1A, ST8SIA6, ARHGEF2, TANC2, FBXO17, PELI3, AP1B1, PLXND1, SEC13, XXYLT1, DDC, CYB561, CDK14, PDE1A, SAMD12, MATCAP2, CLRN1, KY, PKN3, UCK2, TAF2, CCNY, VRK1, PITPNC1, SIPA1L3, XYLT1, CTNND2, ADAMTSL1, EFCAB13, SP1, PPM1H, FREM1, USP9X, CGGBP1, NAV2, GARRE1, HECTD1, ZNF791, MFSD6, TSHZ2, PDCL2, RIMS2, MTO1, ROBO2, SSBP3, ZSWIM6, PLA2G4A, PLCB1, SLC35D4, FIGN, RNF216, MET, PGAP1, EHMT1, CNOT4, ANKFN1, PLEKHA2, ZDHHC7, RUFY4, EPB41L3, ELK4, SAMHD1, WWOX, CHEK1, SLC6A19, KANK1, PARG, FOXRED2, GGTLC1, MEMO1, ADAMTS9, FRMD5, ZNF121, ACSL3, USP11, AFG1L, BIRC6, SEC24D, RAB11FIP5, KCNQ4, PAK3, RNGTT, ZHX3, GRIA4, BCL2L12, CPSF4L

Column: mmc2.xlsx-Sheet1-Gene_ID_L
Caption: improvements in our bioinformatics algorithm allowed us to update the list of genomic rearrangements (**Table S1**)  Table S1. Genomic Rearrangements
Genes (1864): GNGT1, PAK1, SMURF1, PLEKHA2, MYO1B, VPS16, FBP2, PODXL2, SLC5A10, GALNT14, YWHAQ, FOXP1, RRAGB, COX14, ADGRV1, RYR2, ERICH6B, MPHOSPH9, RAB11FIP5, ART4, ANAPC1, HELZ, DIAPH2, APPBP2, ALOXE3, RSPO2, UBQLN1, RABGAP1L, MTIF2, CLVS1, IKZF3, EPS8, SPRED1, HEATR6, UBE3A, GAS2, PUM2, MS4A12, DISP2, SORBS2, ATG4D, WASL, NKAIN2, DRC1, ZNF277, ZCCHC7, TCN1, PTPN13, LRRTM4, SATB2, USP11, ANXA2, CADPS2, RALY, TPK1, HDX, DTNB, TAFA2, TRPM3, HBG2, PLCH1, PUM1, TET2, NUDT2, AKAP8L, SPDEF, MED13, TSLP, D2HGDH, FLNB, SPATA6L, LAMA5, PDIA4, CCNE2, HCN3, RNF216, CLRN1, ANKRD55, HIVEP3, NASP, SLC12A7, GLG1, JAK1, MACF1, RIN3, PFKL, CTNNA3, LRGUK, TC2N, BBX, MSL2, FRZB, SRRM4, SH3GL2, ANKS3, CLNS1A, ELMO1, OPTN, SKAP1, PLXNA3, FER1L6, ZNF91, ARHGEF2, BCL2, PDCL2, ADGRA2, ATXN7, PCK1, NSMCE2, FBRSL1, KRTAP10-2, PKHD1, NDST3, KIFC3, HORMAD2, SLC6A20, INTS8, PPP3R1, TAFA1, RAPGEF5, SLC20A2, HDAC2, SYNPR, CDC6, CDK14, CTDSPL2, COPS6, TG, PATJ, VAPA, FAM135A, RFTN2, EFCAB8, MAML2, FBXW11, HMGCLL1, IL22RA1, CEP350, EPB41L3, MED13L, BRMS1L, PCDH9, AUTS2, TCF7L2, KCNIP4, LETM2, CHMP4B, BACH2, XKR4, KLHL13, ADHFE1, SHLD2, ECRG4, ELP6, FOXK1, CDKL5, CPXM2, BPNT1, FMNL2, LRPPRC, CDK6, SLC28A1, PLD1, FOXRED2, PAK3, XYLT1, CHODL, LCORL, ZBED4, CADM2, ACTR10, ESF1, ZNF346, SUMO1, CCDC85C, SYNE3, SLC14A2, NXPE4, PLCB4, ARMH1, CCND3, SESN3, GNA14, DLGAP1, FAM222B, DPP6, AHCTF1, SESTD1, IL1RAPL2, ZFP36L2, KLHL22, KCNH1, ARID5B, TENT4A, ENTPD1, DNAAF5, SCTR, SERTAD2, NKX3-2, MNAT1, OSBPL1A, ZNF407, NCALD, SYT14, COL25A1, PCNX2, NSUN7, TCHP, NTRK2, SLC6A3, CTIF, CDH12, DNAH8, GK, ARHGAP22, CCND1, RGPD8, SMURF2, NFAT5, TIAM1, ATP6V1A, MAP3K1, JMJD1C, OPN3, SYCP1, MAMLD1, GRB7, RBL2, CLDN10, KPNA4, MCTP1, DKK2, KRABD1, AMPH, SON, SLC12A8, FXR2, INF2, CHKA, CCNY, KDM6A, ECHDC1, FAT3, SLC35D4, EIF2AK4, RBM47, ZNF418, MKLN1, PLEKHG4B, MICOS10, COL19A1, MET, TENT5A, TANGO6, FGGY, SCD5, NOTCH1, ADAMTS7, ZNF534, MFGE8, ROBO2, ARL15, LRCH3, FGD3, NUDT1, ZFYVE28, OGFRL1, IGF1R, EPC2, SDCCAG8, GMDS, ZNF831, MGAT5, ANGEL2, ALG10, EPGN, NUP153, ABLIM2, ANO6, ANTXR1, ERBB3, MYO5A, HJURP, CYP24A1, SGCA, FREM1, KYNU, UBAP2L, MFSD6, TOM1L2, MAN2A1, SEMA3F, DECR1, TCF12, NLK, PPIL2, DIP2A, FKBP5, ACOX1, LHFPL3, CHST8, ZMIZ1, CNNM2, DMD, GSG1L, GALNT2, SPTBN2, COG5, PHGR1, SLC47A1, MTO1, MBNL2, FGF1, TRIM3, EPB41, TRIM51G, OMA1, CYYR1, TTLL6, PACS1, GNAO1, MFSD1, PSG1, FBLN7, AP2B1, GSAP, RNF24, MYO10, RAB7A, FNDC3B, DDR2, HNRNPK, RHBDF2, TANC1, TLK2, TBL1XR1, BTNL9, ASAP1, GBX1, GOLM2, PLPP5, MCF2, TNS3, PDZRN4, SRGAP1, CAPN7, PPP2R5C, PAX5, SMTNL1, TRAPPC11, PIGN, ANKRD40, GRID1, NAA15, RHNO1, PDE4A, MDN1, PGM2L1, ANGPT1, CAPN1, EIPR1, SEC24D, SUMF1, RPAP2, AKAP19, SLC22A25, PIPOX, RNF14, IQCM, TTLL5, SCHIP1, RUFY4, ZHX2, ZPLD1, KANSL3, GLTP, ZC3H13, GADL1, UIMC1, SQSTM1, TBC1D32, TTC29, GPC6, SPIDR, RBM6, BFSP2, KCMF1, VAMP2, MTX2, NPR3, KHDRBS2, EEF1A1, PLEKHG2, ARFGEF3, CLDN14, GEMIN2, EPHB1, CARD11, PLCB1, BBS5, RHOJ, ADAMTSL1, SNRPD3, DNAI3, REV3L, SRPK2, CFTR, SFMBT2, GIN1, TERF1, SRPX2, PPP2R5A, RAB31, SHANK2, WHR1, IPO11, ACTN1, GNA13, FLOT1, RNF220, NR4A3, H2AC6, GIGYF2, TCF7L1, FGF12, CSTF3, CHD9, DYNC2LI1, TMEM132E, AP1G1, RAD21, TELO2, PCSK9, SLCO4A1, EXOC6B, ARID4B, ANKRD30B, DOCK8, NUBP1, SLC25A36, GRAMD1C, GFM1, FKBP1A, FKTN, FRMD3, KCNIP1, ARFGAP3, PPP2CA, EPHA5, HS6ST1, DEPTOR, HECTD1, UBE2K, SKAP2, CRACD, FGD6, OAT, CCSER1, MRPL47, FBXW7, SEMA3D, BCAS3, CENPP, NUP210L, DSCAM, FBXL20, REV1, SMAP1, MRGBP, ASTN2, RIPOR2, SNTG1, MAGI1, TMEM67, SGSM1, DCSTAMP, CACNA1D, SAMSN1, RBBP5, PTGS2, LRRC9, RFTN1, AFG2A, PARVB, MOV10, STXBP4, PAM, ROBO1, RNF157, MRAP, VRK2, MED1, THADA, PCDH7, CNST, FBXL5, CLASRP, SQLE, LARP1B, DLG2, INSR, SRRM3, PTPRM, MYOF, MYO6, ABCC9, TERF2, SMAP2, ZNF677, NEK11, SHB, BPIFA2, IL2RB, RPL7, CHRNB2, LPAR6, ZFAND3, PARPBP, RYK, MTARC1, CCDC112, PTPRD, MATCAP2, ERBB4, RNF10, PLD5, DOCK1, NBEAL1, PLEKHH2, ADARB1, AP3S1, RIPK2, MRPL13, PKN3, CEP72, SEC13, GALNT18, CALN1, FANCC, KLHL29, VAT1L, ADAMTS12, BIRC6, CLTC, ENPP6, TSPAN2, RIMS3, GSKIP, NREP, TBC1D1, ZNF135, GRM8, MAN1A1, ITGB1, ACSBG1, SSUH2, BRMS1, PROCR, TOR1AIP2, NBDY, CCDC125, RALGAPA2, TRAPPC9, BCL2L13, CDH3, LTBP1, ACBD3, KDM5B, CXADR, SIRT1, CDH10, ITPR3, PDE8B, SNTG2, AGMO, PGAP3, SOS2, MRE11, GOLGA7, ACKR2, PTEN, RBM4, SEMA5A, ELP2, TM9SF4, TMBIM4, CDO1, TOR1AIP1, TRPM6, CNTN1, GALNT7, PSME3IP1, EXOC6, DTNBP1, NOTCH3, SFRP1, ORC1, CAST, ADCK5, HDAC9, SYT1, EGFLAM, PPP1R12B, TASP1, VAV3, LARP4, COX7B2, AGAP1, CRYBG1, KCNQ4, NCMAP, DYM, KPNA1, ACAP2, FXR1, CACNB1, MDH1, HYDIN, HEY1, SNX31, RIMS2, TSC1, CCND2, CMSS1, ENTHD1, ELF3, PPP1R9A, DAPK1, ADAM22, STX17, VTI1A, PPP3CA, RPTOR, GTF2H1, PFDN4, PSMG4, SPIRE1, TPH2, KRIT1, TMEM14A, PTPRA, ANKS1A, ANO10, CTBP2, NSD1, MATR3, LMNB1, METTL15, SYT13, VEPH1, HHAT, RUFY3, C2orf69, DISC1, XPR1, CPNE4, SLC26A7, ZRANB1, TANC2, NFIB, LMNA, FAM53A, IQGAP1, CPSF4L, SPOP, PDE4D, GRIK1, WDR70, ITGA9, IMMP2L, BICC1, NR3C2, FIP1L1, OR9Q1, ASIC2, RASSF6, NDUFAF3, BPTF, FRMD5, ESYT3, RAB3GAP2, PDE4B, TSGA10, ERBIN, EIF4H, KCNMB2, INPP4B, SCRN2, DDHD1, PAG1, NAALADL2, SDK1, FAM114A1, ZNF90, CCDC57, CDK12, UNC119, DYNC2H1, BAZ1B, CSMD3, THRB, MRC2, TENM2, JAKMIP1, STAT4, RPRD2, SCOC, SRP19, MBTPS1, SNX24, SLC37A1, EPHB4, BRD2, SPI1, AR, CDH26, SEPTIN9, POU1F1, WWOX, ANKRD52, C6orf62, NEDD9, EYA4, USP9X, ATG4C, NOS1, LAMA1, BCAR3, CDYL, C11orf65, LAPTM4B, SLC25A32, DDX19B, CLUL1, DGKD, DAB1, LELP1, QKI, CCDC13, WSB2, RAB1A, CCT3, SOBP, OSBP, MECOM, TMOD2, ADGRL3, RALGPS1, EVC2, VPS13B, GNAL, HPF1, MAPKAP1, TTN, COBL, SLC39A11, SOX5, NELL1, PARD3B, PLXDC2, BCKDHB, SORCS2, CNKSR2, ACE, SMARCA2, CAPRIN1, NUDT12, TBCK, GFRAL, PLA2R1, PBRM1, C1QTNF3, TMCC1, TENM4, TESK2, SNX8, SPIN1, EEFSEC, MYO9A, ARID1B, ZFP36L1, PACS2, SAMD12, RUBCNL, SMIM24, KIR2DL1, NSL1, UGDH, CDC42BPA, ANKRD31, RNF43, MYO7A, UBE2R2, GTF3C3, DGLUCY, SETD1A, FAM20C, GPATCH2, PLXNB2, BAG4, BCR, TMED7, WAPL, SPATS2, CD2AP, CRTC1, RNF146, GRHL2, NEUROD2, SPAST, LGR5, APP, SLC7A1, TP53, GALNTL6, EIF3E, RCAN2, SYNCRIP, GSDMC, TPD52, ZDHHC11, FAM124B, NCAPD2, MYO1D, PCMT1, SMYD3, CDH4, CLPTM1L, DYNC1I1, FIGN, GPC4, SREBF2, ZNF648, ARFIP1, POR, MICU1, L3MBTL4, ZSWIM6, PRKCB, CEP128, PBLD, NAV1, USP45, STPG2, SLC2A13, PCGF3, AGBL4, ELF2, TIPARP, TEX10, SHANK3, ARHGDIB, NRP1, RNF121, CYB561, ADAR, C8orf34, VDAC3, PCDH11X, MRTFA, PLEKHF1, NUP93, EYS, ATP8A2, LGR6, POLR1E, BCAS1, LIPC, EXT1, MAT1A, ABLIM1, GPR158, PGAP1, STAT3, TFPI, AFAP1, LRP1B, USP32, ST8SIA6, XTBD1, SLC31A1, CYP7B1, SERPINI2, DLAT, STAB2, DTD1, CLDN11, ANO1, CAMK1D, TRPC6, APIP, HOOK3, BCLAF1, KRTAP9-2, ERO1B, AZU1, BTRC, TRIM41, FHL1, ZNF599, IFI16, NDRG4, NOX3, TPPP, GIT2, TP53BP2, STOML3, SLC30A8, ERAP1, MYPN, ATRNL1, KCNK2, MUC16, PLXNA2, SCG5, CTRC, PTPRC, ARHGEF11, TPD52L2, DNMT3A, CTNND2, CCDC141, ADARB2, PER3, SYT6, ZNF521, VPS53, LONP2, EYA2, TNRC6A, STAG2, FDXR, ALMS1, NRXN3, ETV7, DEFB121, SHROOM4, CLCN3, CFAP410, PDE7A, TEX11, HBP1, DHX35, TMPRSS2, CENPN, EPHA3, PPIL1, C1orf21, ANKRD30BL, ANKRD36C, DRC11, PSD3, HDAC4, TAF2, ATP6V1H, ATCAY, CIITA, CCDC152, ULK4, CES5A, MARCHF1, SPATA16, CDC42BPG, HIRA, SIPA1L3, MORC3, ZMYM2, CDON, SEMA3A, SRGAP3, NEBL, ALS2, CPNE8, GNG7, CNIH3, GSK3B, WIF1, STK26, CDH18, LRMDA, CNTD1, LRRC37A3, LATS2, PRAC2, CHADL, POLDIP2, STX8, ACSM4, ANKUB1, NPDC1, CORO2B, RAB11FIP4, DRC12, IL17RD, GRIK3, SSBP2, SLC60A1, NLRC4, ATXN1, LRRK1, PRRG2, WDFY4, FAF1, KIT, ELAVL2, POU2F1, EML6, CEP126, RERE, ST6GALNAC3, KCTD7, OLFM3, THSD4, PPIG, CDS1, GMCL1, EYA1, ADAMTS17, GLI3, ATRX, ANKRD11, PPME1, DCC, HS2ST1, KIAA0825, MACC1, FAN1, PPARGC1B, ADAMTS16, NSMAF, PPP1R14C, NWD2, SERPINI1, EIF3H, SMCO2, LIPG, PMM2, FBXL17, SH2D4B, TMTC1, AKT3, GGTLC1, CYRIB, PTPRK, CUBN, CHD7, UNC45B, KIF6, PBX1, HECW2, EZH2, CDH23, ZBTB20, GARRE1, SCFD1, TNR, ATF7IP, NECAB1, MTUS2, SMPDL3B, CPNE3, CHTOP, BMP8A, GRIA1, JARID2, BST1, RUVBL2, AKR1C4, ZAR1L, RAPGEF4, TRIQK, LPP, NAV3, NLRP9, NOM1, TMEM126A, TLE1, ADAM18, AKAP7, CCR3, CNTN4, RTN4RL1, ACSS1, B4GALT1, PWWP3A, NFATC3, COMMD10, PKIB, OXR1, MKKS, SEZ6L, ABHD2, SLC9B2, LGSN, SP1, BNC2, TET1, ALKBH5, PRPSAP1, SELL, QRICH1, FRYL, CDK13, ANKS1B, NBN, ARHGAP32, ERC2, ANKFN1, IFNAR1, RIMS1, PREX2, KXD1, TMEM167A, PSPC1, SARS2, PPIP5K2, CCDC85A, FRAS1, MAGI2, GRIP1, FARS2, CCDC77, ABCA5, SIAH1, TMEM182, TIAM2, OCLN, IL1RAPL1, ITFG1, CNOT4, BICD1, SNX14, LTN1, CBR4, PKNOX1, UCK2, PRKG1, SLC6A19, DNAJC10, DEPDC5, PARG, PTHLH, HBS1L, MCC, ANK3, DOK5, ACOX3, CTNNA2, SND1, DEFB126, HNRNPR, DDX10, TERF2IP, SETD5, MAST4, HMBOX1, COL16A1, CAPZA1, IFT38, PPP1CB, ATXN7L2, SAMD11, RAF1, TOGARAM2, MCPH1, RPS6KB1, CCDC171, RSRC1, ZBBX, FHAD1, MBOAT1, PNPLA8, OSBPL6, SYNE2, USP20, DRC3, NOL4, IQGAP2, ENTREP2, PIK3R1, SPSB1, FAM53B, RARS2, YTHDC2, TTC21A, TOM1L1, PPFIA2, SGCB, ESRRG, INTS6, EDARADD, DHX40, PPIE, ATAD2, TGS1, ZNF704, TPX2, BRCA2, ADK, STX12, ASCC1, KLB, DIP2C, DPP10, NLGN1, HAVCR2, UTRN, AMBRA1, RAB3IP, ANKRD13B, TSPAN8, NIPBL, CACNA1A, CCDC178, PRR3, PRDM5, MID1, ASAP2, IVD, GCNT2, KLK14, SSH2, TNFRSF25, CABLES2, KAT6A, TNFSF18, TRHDE, ERICH1, NCAM2, CBFA2T2, HADHB, PCCA, NKD2, BEST3, LSAMP, CAPZA2, ZNF516, DNAJA3, SUN5, XXYLT1, GAB2, SPAG16, ZNF791, CNTNAP5, ARHGAP25, PAMR1, WASHC5, KMT2E, HEATR4, B3GALT5, ROCK2, ZBTB35, CGGBP1, AFG1L, ZSWIM2, PDLIM5, CHEK1, DPYD, LIG3, HFM1, STARD9, HSD17B12, GPR39, ATF6, PSTPIP1, RAPGEF2, FAM178B, SHANK1, MTCL1, ATXN2, ANKRD36, KANK3, PLA2G4A, ABHD6, ST3GAL3, LDLRAD3, CRYGS, ADAM12, ADRA1A, SLMAP, NDUFAF2, RFWD3, GPD2, IGF2BP1, YWHAE, MUC4, XPO4, EPHA6, ANXA13, NAV2, PRKN, LRBA, VPS45, PURB, NCOA7, ANKRD42, EIF4G3, SETBP1, NFKBIZ, DCLK3, MRGPRF, CLEC2B, ATP6V1C1, TMPRSS3, HOXB9, DTL, CROCC, NFE2, MTCL3, TLE4, ADCY8, NPL, GUCA1A, CFAP77, TMA16, LMBRD1, MS4A4A, DNAH6, CCDC102B, PKHD1L1, KAZN, TRPC3, SORCS3, RNF130, DDC, COL9A1, F11R, CPZ, ANKRD2, BACH1, MAST1, ERCC6L2, KIFAP3, TTLL7, GPM6A, LSR, VPS37A, ZNF148, EPB41L2, SSBP3, ZNF140, USP7, MYH15, MSTO1, AP1B1, DNAJC1, ANO2, TOP3B, USP25, APC, ZNRF2, CNTLN, CENPF, B4GALNT2, RBMS2, ZNF121, FILIP1L, BRIP1, ZNF652, OPA1, TTLL9, HECW1, PTPRB, BARX2, FAAH2, NUP188, ARHGEF10, N4BP2L2, DENND4B, RAB21, KDM3B, MPP7, ZDHHC7, PCDHGA2, ZHX3, NKAIN3, CACNB4, MAPT, AP1G2, KCNQ5, GLIPR1L2, NTNG1, RHBDL2, TMEM132C, SAMHD1, ANKRD18A, FANCD2, NOD1, NPAS3, SLC38A10, GRIK2, CADPS, AFF1, CNTN6, RIT2, ACSL3, ADAMTS9, SLC13A3, SUGCT, TYK2, PIK3R5, NRG1, TGFBR3, WRAP53, MACROD2, CCDC186, SLC19A1, ELP4, QTRT2, TMEM165, RPAP3, BRAF, CYP4F22, MLLT10, KICS2, ZFR, MAP3K21, RCOR1, RFX3, SH3RF3, LIMS1, CACNA1E, FAM90A1, MBOAT2, VWA3B, EXOC7, PSEN1, GRIK4, ANAPC10, COL14A1, NFIA, TEX14, CAT, BTNL8, SLC22A11, SYT12, BLTP3A, WDR7, FAM135B, ERCC6, UNC80, CAMK4, UQCC2, NINL, TTLL4, HSD17B6, BTBD9, NRG3, MAPK10, CHCHD3, TBX19, ADGB, VRK1, RAB3GAP1, SGMS1, MCHR2, MAPK14, XYLT2, ARMC5, PLXDC1, PALD1, CFAP61, NTM, ST18, PLXND1, GLIS1, F8, CRACR2A, CP, TMEM117, IL23R, OSBPL10, SZT2, SHQ1, KMT2C, BCAS4, ZNF460, PTPN21, ZNF341, LAP3, B3GLCT, INTS7, RPS6KA2, QRSL1, HDGF, DOCK2, CAMKMT, MEMO1, SCN1A, NCOA1, OR10J1, KCND2, SGK1, CALCOCO2, INAVA, PXYLP1, SREBF1, SV2C, CHST9, KANK1, FIRRM, TDRD5, GRIA2, KCNAB2, KCNN2, KIAA1217, CCDC148, COL4A1, MDH2, TREML4, KY, SPANXN4, NME1-NME2, NMNAT2, RHPN2, SEH1L, CAPZB, RXRG, RTN4, TVP23A, NCF2, UHRF2, TYRO3, TOP6BL, FHIT, CFAP210, PDE1A, TDRD12, MUC19, ERLIN2, ESR1, APCDD1L, TMEM168, R3HDM2, NFYC, RGS7, MEGF11, TXLNG, SGCG, STK33, ZRANB3, FUBP1, UBE2G2, ERC1, NTAN1, SUSD4, TRPM1, CKAP5, AKR1E2, NRAP, CEP192, IL36R, ITGB3BP, PKIG, RBM14, DOT1L, ARHGAP35, CADM4, NALCN, NTRK3, FAM3B, CDK17, SLC1A3, KCNMB4, USO1, ADIPOR2, CAND1, MDGA2, MLIP, KDM4C, AIM2, PITPNC1, RGL1, RNF4, ADAMTS2, BCL2L12, WDR75, MXD1, URI1, INPP5D, BRD10, WDPCP, UBE2E2, PIGP, EXOC4, NOTCH2, GRID2, SLC6A4, SLC2A12, FAM107B, SHISA9, RNGTT, ABCC4, EPB41L4B, CDKAL1, SAMD4A, LRP2, NLRP5, PTPRN2, CRIM1, PHACTR2, RAB28, PLCL1, DOCK9, ITGAE, TXNRD1, LARP1, DST, MAP6, CPED1, KLHL26, HS3ST4, MSH3, GRIA4, RASA3, TSPEAR, PTPN1, ACVR2A, TPCN2, ARHGAP18, RB1, MARK1, SLC4A4, CLIC5, LPIN1, ABCC1, COL4A5, STAG1, COLEC12, LIFR, TRPS1, ZNF37A, BRAP, GABRG3, MAML3, ZC2HC1A, TPRG1, ADAM2, TAOK3, WWC3, USH2A, PPM1H, THOC1, SLC10A7, TBC1D2B, CA10, CCDC6, MMP16, RIOK1, CACNG4, RAPH1, PPP4R4, SPAG9, OR6N2, ASIC4, NXPH1, SGCZ, EHMT1, TMEM50B, SPMAP2, GALNT10, ACAN, AHRR, EPS15, KCNH6, HARS1, SS18L1, ETV6, RABGAP1, HMGA2, EFCAB13, KRTAP13-2, CDH9, LAX1, HPSE2, EFCAB5, SERGEF, ITIH5, TMEM150C, SUSD1, GLDC, FAM78B, STMN1, AP5Z1, TACC1, C2CD3, NCOA3, QRFPR, ARHGAP12, ABCE1, MTMR14, PGLYRP3, COMMD1, INTS4, SLC27A6, SHPRH, DAND5, RBBP8NL, RP1L1, CD86, CLASP1, SEZ6L2, TSHZ2, PRDM15, PELI3, ABTB3, RHOA, ZNF717, SLIT2, MINK1, TTC39B, SHISA3, ASXL2, ATG2B, GRB10, PNPT1, NOA1, NPEPPS, NTN4, PCDH15, EMCN, MEP1A, LNPK, RAD51B, SLIT3, TRAPPC13, ADGRG3, CYP39A1, GUCY1A2, GPAT4, WDR76, PPFIBP1, CHM, CNTNAP2, CCDC60, DHX32, RNF170, RALGAPA1, RUNX1, PLEKHA7, TRABD2A, WWTR1, UST, LARP4B, WDR72, PDE6A, AMPD3, UBAC2, SNX29, PI4KA, CCDC73, INSC, NALF1, MYO16, UBE4B, CACNA1G, STRADB, SELENOF, OSCP1, MSRA, PTPRT, DMXL1, MTMR9, RSF1, LRRC1, SCN10A, RAB11FIP1, KIF27, TCP10L, SVIL, IL13RA1, CCDC40, CLSTN2, KIF15, PEX11B, ADD2, TCF4, PTK2, PDGFC, OPHN1, KPNA5, NCK2, ORC4, OAZ3, ANO3, ZYG11A, PUS7, GABRB1, GABRB3, C9, PIAS2, HHIP, FRY, TCAIM, TECTA, GIPC2, NT5DC1, FAM168A, DSC1, XPNPEP3, ZDHHC14, PPP2R2B, ELK4, PDZRN3, RAP1A, PDE4DIP, TAF6, OVOL1, SLC23A2, PAQR5, SAR1A, GGTA1, BCCIP, CACNA1C, PEX5L, SCAPER, KALRN, DOP1B, LRRC69, RNF141, PDCD6, GCC2, LRRC14B, TMEM232, EPB41L4A, DCTN2, PRR16, MED26, VMP1, RPS6KA5, NEGR1, OLA1, CHD2, SLC9A3, IQSEC3, ZNF445, KIR2DL3, NFIX, PPP2R2C, MTMR6, MARCHF4, DNAJB4, KIRREL1, EFNA5, TMEM123, AGXT2, UBE2E3, RACK1, FRMD8, SCAMP1, TSBP1, FHIP1A, PC, TMEM63C, UBR5, RBMS3, LRRC40, RAPGEF1, ATP8B2, STIL, ZNF544, SUV39H2, UNC5D, PDGFD
